Source: Rummagene, which extracts columns of genes from supplementary tables. Genes are given as human symbols even where the study used another organism, and not in the table's order.

Genes (6): DMD, FLNC, MYH7, PKP2, TBX20, TTN
Column: v1.xml-Table_1-Mutated_gene

Paper: PMC6823137
